Paper: PMC10693013
Gene lists read by software from the paper's tables and supplementary files (Rummagene). Names were converted to human gene symbols, whatever the organism studied; row order is not kept.

Column: med-2023-0856.nxml--m6A_regulator
Caption: well as target therapy [42,49–53]. For comprehensive information on current m6A methyltransferases, refer to **Table 1**  m6A writers, erasers, and readersMETTL3WTAPMETTL14VTRMA [KIAA1429]RBM15RBM15BMETTL16ZC3H13METTL5ZCCHC4METTL4MT-A70METTL7AMETTL7BMETTL11ANSun2FTOALKBH5ALKBH3YTHDF2YTHDF1elF3HNRNFA2B1HNRNPGYTHDC1YTHDF3YTHDC2IGF2BP1IGF2BP2IGF2BP3FMRPPRRC2ARBM33NKAPRBM45HNRNPC
Genes (31): ALKBH3, ALKBH5, FMR1, FTO, HNRNPC, IGF2BP1, IGF2BP2, IGF2BP3, METTL14, METTL16, METTL3, METTL4, METTL5, NKAP, NTMT1, PRRC2A, RBM15, RBM15B, RBM33, RBM45, RBMX, TMT1A, TMT1B, WTAP, YTHDC1, YTHDC2, YTHDF1, YTHDF2, YTHDF3, ZC3H13, ZCCHC4
